Paper: PMC8277874 (part 1 of 3)
Gene lists read by software from the paper's tables and supplementary files (Rummagene). Names were converted to human gene symbols, whatever the organism studied; row order is not kept.

Column: 41598_2021_93904_MOESM11_ESM.xlsx-FPKM_of_important_genes-Unnamed_1
Caption: Supplementary Table S12
Genes (27): KLF17, KDM1B, TBX3, NANOG, SETD1A, KMT2C, UHRF2, KDM1A, SALL2, UHRF1, SOX15, TET1, TET2, TET3, KDM5A, DNMT3B, SALL4, DNMT3A, KMT2A, KDM5B, OTX2, POU5F1, DNMT1, ASH2L, KLF4, SOX2, ASH1L

Column: 41598_2021_93904_MOESM4_ESM.xlsx-Top_20_expressed_nuclear_mRNAs-Table_S5_Top_20_most_highly_expressed_nuclear_mRNAs_in_pig_IVF_and_PA_embryos_at_different_stages
Caption: Supplementary Table S5
Genes (37): ARMC1, NRAS, BTG4, TNPO1, WEE2, ACSL3, SEPTIN11, ARHGAP18, UBB, CSDE1, EEF1B2, RACK1, UHRF2, AEBP2, YWHAE, DNMT1, KDELR2, ELL2, ID3, DDX17, DCUN1D4, FTL, FAM151B, YAP1, RPS3A, SPTLC1, ZIM3, UBE2D3, EIF3H, PCNA, CDV3, IGF2BP3, BUB3, MPZL2, TFRC, SLC30A1, RNF38

Column: 41598_2021_93904_MOESM4_ESM.xlsx-Top_20_expressed_nuclear_mRNAs-Unnamed_15
Caption: Supplementary Table S5
Genes (13): DNMT1, SEPTIN11, BTG4, YAP1, BUB3, TNPO1, FAM151B, YWHAE, KDELR2, PCNA, IGF2BP3, ARMC1, ID3

Column: 41598_2021_93904_MOESM4_ESM.xlsx-Top_20_expressed_nuclear_mRNAs-Unnamed_18
Caption: Supplementary Table S5
Genes (13): FAM151B, PCNA, SEPTIN11, BTG4, UHRF2, CSDE1, DNMT1, ARMC1, TNPO1, YWHAE, IGF2BP3, YAP1, NRAS

Column: 41598_2021_93904_MOESM4_ESM.xlsx-Top_20_expressed_nuclear_mRNAs-Unnamed_24
Caption: Supplementary Table S5
Genes (12): ELL2, SLC30A1, CDV3, EIF3H, FTL, CSDE1, MPZL2, AEBP2, ZIM3, YWHAE, ARMC1, DDX17

Column: 41598_2021_93904_MOESM10_ESM.xlsx-FPKM_of_Mitochondrial_RNAs-Unnamed_1
Caption: Supplementary Table S11
Genes (13): MT-ND3, MT-CO3, MT-CO2, MT-ND6, MT-ATP8, MT-ND2, MT-ND4, MT-ATP6, MT-CO1, MT-ND4L, MT-ND1, MT-CYB, MT-ND5

Column: 41598_2021_93904_MOESM5_ESM.xlsx-IVF_1-cell_vs_MII-Unnamed_1
Caption: Supplementary Table S6
Genes (319): TMEM127, BTBD3, AVEN, CMTR2, SAFB2, PDE1C, SPATA6, INTS8, GIMAP8, CBFB, STAT1, TRPV4, FKBP5, PM20D2, SPPL2A, DNAJC1, ANKRD52, GPN3, SFXN2, PEX5L, INSC, FGF1, MAP2K5, SLC2A12, ALDH2, ALDOC, CCDC88C, ABTB2, GTF3C6, DIRAS2, MBD6, IP6K2, EDRF1, ATP13A3, NCAPG, DCLK1, TERF2IP, MPZL1, BUB3, ZC2HC1C, KPNA2, VIPAS39, DYNLL2, ADO, SCYL2, HNRNPM, SLC37A1, PSME3IP1, DCLRE1A, AFTPH, PSTK, LRP1B, IFNGR1, RACGAP1, BRF2, RETREG3, LARS1, MARS2, KDM1A, RUBCNL, MYL12A, BORCS5, HAUS1, FTL, SKI, STRIP2, ADCK1, GPR155, NECAP1, GYS1, RPN2, PRDX2, UHRF2, CACNA1E, INO80D, RPL6, NOVA1, RMP64, NPFFR2, SCAMP1, CSRNP1, SEMA4D, CARNMT1, NCOA1, BCLAF3, PGGT1B, ZCCHC9, NCOA2, BBS2, ENTREP1, PHC3, MPZL3, ZNF565, PTPRB, FOXO4, GATB, SNRPF, ZBTB39, AZIN1, ADPRM, RPL7L1, SRSF2, WWC3, HP1BP3, CNNM2, RPL7A, ADCYAP1R1, NUTF2, EFCAB12, DTX2, EDIL3, GPX6, SCAND1, ADAMTS2, NAA35, RMDN3, DHDDS, PBLD, TMED5, HSD17B7, ZNF606, ZBTB2, DCC, LPCAT2, EXOSC1, DDR2, PEPD, GPR19, DAG1, KGD4, SUPV3L1, ZNF660, RAB8A, SPC24, MRPL19, LRRC4C, PSEN1, LDB1, MSR1, RBMS2, DUSP5, TWSG1, TCP11, FAR1, WWP2, FICD, ALPK2, SRP19, PPP2R5A, SP1, STPG4, HPF1, ZIC5, DIRAS3, CCDC38, ORC5, TNN, LACTB, ADAR, RCC2, CCDC85A, SUOX, VWA7, RPL31, DDX20, RAB11B, TAT, GHSR, SUCLA2, PDIA3, SNX14, CDIPT, CDC25B, CNST, BCAS3, CDH18, RIDA, TAF9B, VDAC3, UBB, BCL7A, BAZ1A, TBX3, PDS5B, TTC1, POLR3C, CCNK, FSD1, CYBRD1, SLC1A5, WWC2, TLE2, SPRED2, NDUFAF5, MRPL4, C7orf25, CACNB3, MANBA, XPOT, MACROH2A1, NISCH, PNP, THOC5, STMN1, SPEF2, TSTD2, NDFIP2, KIF18A, STAT5A, TRAIP, CACNB4, TSPAN13, PTP4A2, TMEM50B, LAP3, TIMM22, MCM4, UBE2A, AP2B1, TUBA1B, FAM180A, STAT3, CHAC1, TGIF2, WDR59, TRIM50, PLXND1, MAGEB3, CCDC181, COMMD8, SLC30A4, SUCLG1, SLC16A1, NUDCD1, EBF1, PRKCI, ODF2, ASTN2, PLCG2, WDR62, HSPA5, TMEM131, CCDC126, PTPN9, IFNAR1, SERHL2, FBXL12, QKI, CTNS, RP2, MAX, LETM2, UQCRQ, OSTM1, RTKN2, SSBP1, GET1, AVIL, CLCN3, BRIX1, TRMO, SNRPD1, CDCA5, STT3B, SPATS2L, AJUBA, RB1, SAE1, TMX4, CEP162, ARL5B, SLC35G1, PLTP, SIRT3, VWA5A, XK, DENND4C, TLE3, CREBZF, MAP2K7, CRLS1, IL1RAPL2, LDHC, ZHX3, MED19, POLR1D, ZNF236, GOLGA7, ABHD11, ITGA10, CABCOCO1, RHOT1, SLAIN2, MICU2, ATG12, ACIN1, NSUN3, ADAT1, TBC1D8, USP39, ATP2A2, TMEM63B, UTP11, VPS18, GTPBP1, SEPTIN11, UBE4B, DNAJC15, ARL6IP1, SELENOT, NRDC, NUP35, PPP1R8, MAGI2, FHOD3, WDR53, PPP4R3B, SH2B1, ADAM10

Column: 41598_2021_93904_MOESM5_ESM.xlsx-IVF_2-cell_vs_IVF_1-cell-NAME
Caption: Supplementary Table S6
Genes (150): DYNLT3, ATP8A1, FBLN5, GEMIN4, SPATA9, POGLUT2, DUSP1, IARS1, PRR19, ALPK2, SLC25A4, MAP2K7, HERC2, BRD9, DUSP5, ZNF555, DDX31, IQSEC3, MUC13, ISYNA1, RPS28, TMCO4, AHSA1, MT-ND4L, H1-8, ZNF527, LRRIQ4, ZNF512, IFNGR1, GHSR, SAR1B, BCAR3, RTCB, TRIM71, DAAM2, ZNF618, BANP, EFCAB12, RPS3, IGFBP7, BACE1, GAREM1, ELP6, ABL2, LRRC58, SMARCC1, GDAP1, ID4, GLG1, ZYG11A, C5orf22, PLCL2, PPFIBP1, TNFRSF19, DPPA5, TRANK1, MICAL2, SYT11, ATG3, WT1, CD2, ZKSCAN4, NINL, KPNA7, RNF212B, CAV2, CDKL1, TMEM102, EBNA1BP2, C1orf52, SLC7A3, ASZ1, LAP3, FILIP1, NMT2, RUBCNL, ARG2, LRWD1, ENTREP1, DOCK11, TTBK2, LARS2, PDLIM1, MFSD11, EIF6, GPRASP1, ZFYVE26, DERA, METTL24, GAS2L3, ACO1, PRKCD, MYOCD, TIMMDC1, HMG20B, ZNF550, MARS2, ERRFI1, CEP104, ATAD5, TEFM, SLC25A12, COG2, AKR1B1, NEDD9, ESYT2, RBM45, POLR2B, ECHDC2, RTF2, UVRAG, GNL2, EVL, GIMAP8, FICD, EPM2AIP1, LIPI, TMEM106C, DDX27, MT-CO2, SERPINB5, ZNF23, EPS8, CNTROB, PPP1CA, STRIP1, TRERF1, LETM1, UPRT, TPGS2, CDH22, CERS6, PHF11, WDR62, MT-ND2, PADI4, NFAT5, OSBPL3, C2, GPATCH1, GAS7, MPZL3, ANKRD34C, MTO1, SEMA4D, CUX1, DIRAS3, NIM1K, PECAM1, EI24

Column: 41598_2021_93904_MOESM5_ESM.xlsx-IVF_4-cell_vs_IVF_2-cell-NAME
Caption: Supplementary Table S6
Genes (1602): ABTB2, PDS5B, BICD2, CARMIL1, DDX21, CYTH2, DDX24, SREK1, GRIK2, RSRP1, DIS3, HSPH1, TMED9, EXOSC5, PDGFA, ATXN7, MAT2A, STX18, EIF2AK3, PIGN, SUPT6H, TXNRD1, ALKBH1, FBXW4, MAEL, ING3, RANBP1, EMILIN2, PHF11, COLEC11, SAP30BP, WDR55, LSM11, PDPK1, MED30, ILF2, RUBCN, SLC31A1, SCMH1, MTX1, NCOA5, AKT3, RNPS1, MT-CYB, CCSER2, RASD1, ATP2B1, STIP1, FASLG, FOXN2, MTPAP, CCT4, PRRC2C, KRI1, UBE3A, CSNK1A1, ARVCF, CCDC34, P2RY11, TIMM50, DBR1, PPIL2, NFU1, COG1, RPP38, RPS20, ATP5PF, PELI2, TRMT13, RAB38, KIF2A, ARL5B, MT-CO2, OSER1, PPP2R3A, MEGF11, HGH1, TMEM106C, LUC7L3, ZCCHC7, RAC1, ARPC2, EIF4A1, SIK2, HAPLN3, CTNNA1, CEBPZ, TMEM170B, MYDGF, PCNX1, PTPN12, NT5C2, C6orf62, YIPF3, SPARC, RASA2, VGLL3, CDC40, ATAD2B, RBM5, OTUD4, COX11, HMGN2, HMG20B, BRPF3, WDR59, BRPF1, PCGF5, PLK3, SLC16A6, PDRG1, RND1, EXOC1, RPS8, LOXL3, SLC4A7, RPL37, LCOR, MYBPHL, GTF3C2, PLOD3, RPL5, ZNF384, WAPL, HNRNPA1, DDHD2, LASP1, NDUFB10, FTSJ1, PMS2, COLEC10, RAB26, GLG1, TOPBP1, XK, TUBA4A, IQGAP2, GSX2, SERBP1, COPG2, C1orf174, SBNO1, CCDC174, RITA1, ANKRD12, CDC20, SCTR, ABCA1, POT1, B3GALNT1, TNFRSF11A, ACAN, CEP95, PIM2, UBA3, ANLN, RPS28, GPA33, SAMD8, ATXN1, ALDOC, DPAGT1, ZRANB3, NFYB, SPDL1, VPS26A, THAP7, RTF2, LAMA4, DBX2, TOB2, SZRD1, GOLPH3, CUL3, SNAP29, DDX5, PEX1, B3GNT4, GALM, RELCH, PHTF1, CRK, MKRN1, TAF4B, PCDH18, NMT1, EEF2, IGFBP7, CEP162, AP4B1, FSTL1, PAQR9, NUP62CL, THBS4, ARID2, ELP5, DHX15, RALY, PEG10, TBX3, PPFIA1, GCNT7, TSLIG3B, PTPN21, SH3GL2, RPS15, PHC1, VMAC, AICDA, CD151, PIK3C2A, RTCA, ASCC1, DNTTIP2, SRPRB, SPINDOC, RFX5, MRPS27, DISP1, SEC24B, ARHGAP18, RNF38, NUP133, NECTIN3, RORB, CYBC1, COX5B, SPDYA, PNRC1, DNAJC17, NHEJ1, ANXA7, KIF3C, RPL34, MSH6, VCF1, MPHOSPH8, VGLL4, MRPS15, PSMA3, SLC41A2, C8orf88, STK24, RTN4, GNPNAT1, STXBP3, ZNF622, MYPN, GTPBP8, MON1B, LLGL2, AKAP11, CDKAL1, PTP4A2, SAMD11, SYNJ2, ARMC2, HCRTR1, TRIP12, JPT1, ZBTB47, BTBD10, FSD1L, WDR76, NAP1L1, DMAC2, SPG11, C1orf21, SMAD7, MT-ATP6, VEGFA, TCTN2, P3H3, TBC1D23, MSL2, HEXB, ILDR2, TMA7, AVEN, EPB41L4B, NDUFS1, KRR1, SMG1, SLC43A3, MCM2, SORD, ZKSCAN8, DNAJB6, NKAP, HNRNPH1, DNAJB1, ABTB3, RPL6, CENPT, REXO2, ACO1, FBL, MPHOSPH9, LSM14A, ANKDD1B, TDG, CRY2, CFAP300, BZW2, GCH1, MAPKAPK5, FKBP3, PPP4R3B, RBM8A, RB1CC1, CADPS2, CIB1, BUD31, PPP1R3G, NDUFA1, AFF4, CRTC3, SCN10A, TFAM, NCCRP1, ZNF333, LAPTM4A, LIG3, CHD6, PPID, POLR1E, FOS, AIDA, MT-CO1, MRTO4, FH, GLS, TRIM13, SRBD1, RNF181, DDX27, DHX36, GABPB1, CCDC25, TIMP1, CAMK4, GINS3, RAB5A, TF, NOP58, EPB41, RPRD1B, VPS52, SMURF1, HACD4, EPM2AIP1, BRD4, CRTAP, CCDC93, EXOSC10, PCDH9, LZTFL1, JOSD1, MTRF1L, PTGES2, ZBTB1, SRP14, TMEM231, CCDC127, LGR5, TM9SF3, ZNF331, C1QBP, UBR5, GET3, PNN, METTL13, SORCS3, TIPE3, SLC35A3, BRD1, PUF60, OXSR1, TRIM39, CENPK, ROCK2, NAPA, CUL4B, TDRKH, RAB8B, RFC4, PRPF8, RBM3, RPS5, GATA6, TXNIP, SLIT3, SPCS3, PIP4P2, SMC6, SNRPE, CTPS1, TSPAN2, GMNN, CYP20A1, FAM117B, SNX19, HSPA8, UBE2V2, MPI, GRIN3A, RAD21, LAT2, NSD1, POLD3, IGF2BP1, GSTM3, PAX5, UBXN1, MEX3C, STAG2, BRIX1, ADAMTS1, CPSF2, ALYREF, FANCM, PPM1K, TTC8, ZNFX1, CLDN8, GSK3B, WDR12, BECN1, KLF17, REC114, DDX39B, SACM1L, SLC1A2, HELZ2, TFPI2, WDR44, MNAT1, EEF2K, ONECUT2, DDX31, TEFM, YY1, MAGI3, EIF6, PAK2, VCP, STK35, ARHGAP35, SNU13, WSB1, IQGAP1, AEBP2, EIF3L, CNOT6L, ELL2, COL2A1, NUP153, KLF3, PTPN20, EFHD1, MAPDA, CEP83, CDK12, PLEKHA5, CNBP, PUS10, PRSS12, AAR2, SPSB1, NCAM1, H2AZ1, PIM1, CNIH1, FAF1, DCP2, EIF2B2, ATF6, ZNF367, COX17, RBM18, CDC42BPA, FUBP1, PAPOLA, MYOF, TMPO, CCDC73, AMBRA1, SOX2, PPP1R16B, JMJD1C, RTF1, BARD1, RPS17, NAT9, RPS2, AFF1, SLC16A4, RBM14, LTO1, LGALS1, BIRC6, LIG1, TSHZ1, INTS9, AGK, ZNF318, FOXF1, TTC39C, RNF141, DDX17, SIRT1, LTF, NDUFB3, CWC15, LSR, VIRMA, BCLAF1, RUVBL2, DAGLB, SLC24A1, FEM1C, GPBP1, ZNF23, SDS, DYNC1LI1, UCHL5, CCDC186, GABRR2, SAXO6, CTSV, CSPP1, HACE1, FAXDC2, CFAP210, TTC3, GCC2, MOCS2, ZP4, ADAM12, MTA2, MKRN2, TRHR, DENND4B, NARS1, UBIAD1, KLF4, TOP1, G2E3, RFTN2, EIF3M, KIF23, GPBP1L1, WHAMM, CASD1, SGK1, ADTRP, AMTN, NET1, PPP4R3A, FKBP15, SALL4, ZNF461, PSMG4, RLF, MRPS7, RPS3, AKAP8, MT-ND6, PLPBP, NHERF1, PACRGL, SNRPB, RNF113A, UBAP2, ZFYVE1, NOAZFP, EBNA1BP2, SETX, GGH, KDM5A, PRTG, CEP85L, PRDX6, PTN, ZNF436, OGA, TFRC, CTBS, SON, C9orf78, ERCC6L, CDK10, DNAJC15, CCNB1IP1, DCAF11, INTS6L, SAFB2, TICRR, RPLP2, TASP1, GCFC2, C6orf136, SELENOS, CDV3, ACP5, EIF3A, RUNDC3B, PDXK, SLC16A1, KLHL42, IL12B, SMAD3, NRIP1, GPRASP2, ZFP2, TMOD4, POLR3F, RPL15, EFR3B, METTL25, SRPX, NUP50, ERH, ZNF800, BTG1, PHF5A, ZNF691, FAM32A, SLC4A4, METTL5, PHKA2, ABI1, ENO3, AIFM1, NELFCD, TRIM50, HIF1AN, UAP1, ACBD7, CTSD, STPG4, EMC2, TBC1D2B, DPY30, TUSC3, FAM76A, UHMK1, PSMB7, POLR1D, SLC39A14, ZNF2, CFAP44, COASY, MGST3, YTHDF2, TTYH2, TRAFD1, CCNL2, GMDS, ZFYVE9, TUBE1, ZNF169, TSEN34, ILF3, GTF3C3, CHIC1, KLF7, GALNT14, UBE4B, CERS2, URI1, NMNAT2, NUCLEOLIN, WDR46, NIPBL, NR5A2, MAPK14, FICD, GYS1, MAP3K1, MED1, RAB11A, GPD2, WDR75, PDGFRB, ST7, RHOA, TMEM59, SLC7A9, RSRC2, HSPA4, TTC5, TNFRSF12A, ASXL3, DNAJC13, CEP63, IPO7, PPP2R5E, LGALS3, RASGRP1, GABRA2, KHNYN, CAPN3, EIF2AK4, ARHGEF3, DUOXA1, MAD2L1BP, ZNF250, GFOD1, IMP4, SFSWAP, BNIP2, NDUFA2, CUL2, U2AF2, SMIM1, DERL1, TDP2, GNL2, UBXN2A, PET100, YWHAQ, ATG3, MLLT1, ZNF646, RPS15A, TANC2, RSL1D1, UBN2, SRSF3, SFRP2, CCDC66, SEPHS1, EPS15L1, DPH5, TOMM20, NDRG1, GDF3, CRLF3, XPO1, TRIM71, CTSC, DMRT2, PCBP2, CAMSAP3, MAN2A1, ZNF804B, TRMO, ACLY, RHPN2, H3-3A, PCYT1A, TTLL9, EMG1, TAX1BP1, DNAJC12, SYNCRIP, RNF214, THRAP3, CUX1, ARHGAP32, PCF11, NAA11, MLXIP, ESF1, RIMKLB, RPN1, MED8, DNAJC16, SPIRE1, LNX1, CLK4, FMO5, ZBTB5, ARL10, SLC6A15, HNRNPM, UPF2, CREBL2, H1-4, PPP3CA, ZRANB1, NSMCE4A, RPN2, TIAM2, CPO, TNPO2, RTTN, SRXN1, SLC6A20, RBAK, NFE2, CBLL1, ZNF652, SNAPIN, EIF3H, ZNF532, STK11, HPCA, PRPF38A, IPO5, CNOT3, SEPTIN7, HBS1L, ZNF180, AHCTF1, MED12L, SMG7, AGL, RESF1, KDM4C, LUC7L, YOD1, SLC39A10, TOE1, ATP6AP2, ADAT1, TPM3, CDK9, GATAD2B, ANKRD33B, NDNF, ELL, MARCHF7, ZNF638, SLC5A3, HYCC2, STX12, PTPN11, MRPL49, RSL24D1, SYCP2, SNAPC5, RBM15, GAS2L3, CHCHD3, ST6GAL1, MAP1LC3B, API5, MAP3K3, MAPK1, SLC35D1, YTHDC1, MRPL36, TWNK, HNF1B, KDELR3, CHD1, PAK5, EIF3B, NONO, ZSCAN16, PHF19, RPS3A, HIBADH, POLR2F, SF3B1, RMP64, SGPP1, SAFB, CD9, TAF1D, HBP1, RNGTT, SLC25A20, LDB1, RNF2, CAPN2, TAB2, PRR3, RPP25, SUZ12, HARS2, RICTOR, USP7, CHD4, SYT11, CROT, BCAT1, KIRREL1, GATB, DNAJC18, MYO9A, PRKD3, DSC2, TSLIG3A, NOC3L, BRD8, NUP54, FSD1, PLS3, SHE, AP2S1, RPS27A, CRABP2, SLC35F2, SPAG1, ZFP42, RALYL, RPS13, FIGN, IDH3B, ZBTB10, SAR1B, SLC47A2, USP1, SMAP1, RHEB, FEZ1, ACSM3, COPS7B, ITGAE, FAM161A, PHC3, ABT1, TENT5C, PPA1, FILIP1L, BTF3, CAVIN2, RPL4, GYG2, HUWE1, GTF2F1, CCDC181, TBC1D20, FLNC, CDC26, TIMM8A, NANS, STRAP, UBE2J2, ZHX3, SRRM1, PPP1R15B, ATG101, DEK, NEDD8, DLX6, GIPC2, RPF2, NOL6, NECAB1, GNS, USP3, DUSP5, MFAP5, KIAA1549L, LRIF1, CDK13, PHACTR4, IFT38, SH3PXD2A, TRIM28, TMTC2, IFT74, RNF216, NCBP1, TMEM242, OSBPL1A, SIAH1, PRDM2, TKTL1, CEBPG, USP34, SKP1, ZBTB48, CLOCK, NOP9, EDNRB, C6orf89, ESCO1, TAT, MPHOSPH10, PLA2G4D, RMI1, ZNF654, EEF1B2, ARID4B, DDIT4, RBM39, KLHL18, MT-ND3, PCYOX1, KIF15, RTCB, GSPT1, TPM1, ARHGEF26, CCNL1, ACTR6, NOA1, BTBD3, NOP56, PRTFDC1, KBTBD3, ESYT2, RASGRP3, FAM13C, DHX9, ATF4, MYCN, IL17RD, LYAR, KHSRP, MTFR1, SOX30, NANOG, MT-ND2, EMC1, ZMAT3, TMEM88, SLC15A4, YTHDF3, EIF2S1, LMNB2, AIMP2, SNIP1, TMEM126A, ACOT13, PIP4K2A, OPTN, C19orf47, LRP2, KANSL1L, UBAP2L, IARS1, EFHC2, PRICKLE3, ANXA6, AP4E1, COX7A2, PAWR, CHRNA3, CFAP97, NAA15, EPG5, CHRM2, NR1H2, EIF3J, ATP6V1H, SKA3, RAB2B, UBB, MGST2, TRMT2B, REV3L, HK2, SP1, HSD17B12, NRAS, TLR3, SLC30A1, FAM219A, TRUB2, STX2, SNX8, LITAF, DLC1, TXNL4B, MCF2L2, ZNHIT3, RPAIN, WDHD1, NUFIP2, KPNA5, PTPRJ, SENP6, MRPL17, TAF8, ZNF577, SOX15, ZFYVE19, EXOSC8, UVRAG, SHPRH, HNRNPU, LMAN2, YWHAZ, SNX12, EGF, COX6A1, TAC1, ARGLU1, RAB3IL1, CCDC146, NOX4, POLR2B, BAG1, TM4SF5, ZNF804A, LPCAT3, EIF4G1, MMS22L, PHF12, ENPP4, FLNB, CHML, ZCCHC17, DNAJC3, BPTF, TYK2, MBD5, EIF1AD, KLF5, E2F6, CKAP5, PKN2, CDC27, FDXACB1, TAF11, PSMD7, CDC42, IGF2BP3, SERINC5, SCOC, SNRNP25, ATR, ANKRD46, CDKN2B, ARHGAP5, HAUS6, PIGH, PSME4, NUB1, BAZ2A, NUDT15, DST, NKAPL, PRP4K, KLHL29, LYSMD1, CDK8, CTNNBL1, DKKL1, CHMP5, TMUB2, ZSWIM6, ZNF451, SFPQ, CALR, SPRYD7, AJUBA, CREBRF, APCS, ZCCHC2, HENMT1, CCNG2, PSMC3IP, C19orf53, CPSF6, PSMD6, NPHP4, GPX8, MCFD2, PLEKHO1, PIP5K1A, NCKAP1, SETD2, PTCD3, MFSD11, STAG3, FMNL2, MATN3, CPT1A, RWDD4, COMMD6, MAD2L1, MYNN, PAPOLG, RHEBL1, TBC1D13, RAB5C, SYNC, LARP4, ARID5B, AGRN, ZBTB44, PSMB4, ABHD18, MTARC2, CALB1, BMPR1B, PAF1, NCLN, ZNF569, PCDH17, ODAD4, PPP1R15A, MOB1A, TMEM65, PDIA4, SLC31A2, RPLP0, CDCA7L, LZTR1, RALGPS2, BBS7, TOB1, CLK1, ZNRD2, PAX6, KLF10, MT-ND5, NPM1, AIRIM, TFAP2C, IGSF11, PEF1, EP400, RAD1, GPATCH3, R3HDM2, STT3A, FLAD1, CLPP, TPRKB, ANKRD42, NDUFA9, SPTBN1, RBPJ, OCLN, RPL7L1, TPT1, EIF3G, PPP1CA, SEC61B, SKA2, PHLDB2, MCUB, AP2M1, SLC45A4, MDFIC2, WDR62, TTC14, ITGA2, SLU7, DNMBP, FAAP24, LPCAT4, MCL1, BANK1, PLOD2, CHD7, GSDME, KIAA0930, EPB41L5, MFSD2A, TPM4, FLOT1, PLCD1, HAVCR2, KAT6B, SRRT, ROCK1, TAFA2, TONSL, RPS9, PCP2, BRMS1, AZIN1, RANBP2, ECPAS, CCT8, NOSIP, MT-ND4, CTDSPL2, NSG1, PPM1E, PRLHR, USP46, MRPL22, SRSF11, HDAC2, ZMAT1, TSN, ZBTB35, SNRPA, ANAPC7, PTMA, ZNF606, CSDE1, MTX2, METTL23, OAF, ASPA, SLC9B1, WWC2, MAP3K4, SRSF2, IARS2, IFT20, ALDH2, PSMD4, KDM5B, NEFL, ETF1, XRN2, DUSP4, RNF157, MCM3, RPS16, NIM1K, SMAD1, TTLL5, HYPK, ETV3, KIF5C, SUMO2, NMT2, ABHD13, NFIC, SF3B4, PAM, URB1, RPS25, RHOU, MTIF2, STAMBP, LIPG, NRF1, FAM186B, SLC4A1AP, TRIM54, GABPB2, C1orf52, GFM2, ABCG5, USP33, MAML2, HERPUD2, ADAMTS5, THUMPD1, BID, EXOSC1, DYNLT4, ZNF32, NDUFAF5, TEX14, FILIP1, HSPBP1, TMEM47, MYC, ARL6IP1, EPCAM, CDC23, RRP12, MYO3B, PCDHB1, C11orf71, RRBP1, RGS2, MT-CO3, RACK1, ATP7A, SEMA4B, ZBTB11, TRIM44, VEZF1, STT3B, SLC7A11, RCN2, ATXN7L3, CDC42EP4, SRSF5, PTBP3, PABPC1, SAP18, MBOAT1, MGARP, FAM169A, JRKL, CDC5L, KANSL2, ZNF322, PDSS1, GPX3, TOMM70, THAP6, TLK1, BRCA1, YIPF5, DUSP1, NUP42, RIPK2, NUP210L, ZBTB49, CEP57L1, LPAR3, RC3H1, SCAF4, CREM, MCAT, SRSF7, TCF7L2, ADO, ZNF207, FBXO33, SRSF6, CBX1, AIP, RPS18, DYNLL1, KCTD12, CRNKL1, KCNH3, CUL1, SHOC2, REST, TM7SF3, AGTR1, CNOT1, HNRNPA2B1, RNF19A, SARS1, INTS7, TMEM92, TNRC6B, RNF144A, CRADD, PPP1R9B, TOP2A, NUCB1, BTG3, STAM, MAP3K12, P4HA1, FNBP1, C14orf119, SRSF1, ARHGAP22, SH3BP5, EIF2S2, TERB1, OGFOD1, TMEM167B, SLC16A14, RPL23, GZMA, FRYL, RNF20, FNBP4, F2R, EEF1A1, CCN6, PDZD8, UBP1, PRKDC, NDUFV2, VWA7, CWF19L2, DHCR24, TUBGCP5, HMCES, ACIN1, CEPT1, HIPK3, FBXW7, PLB1, CHP1, SZT2, RPL10, ATP11B, DCBLD1, SUSD6, SPAG9, MX1, MT-ND4L, MYSM1, RWDD3, RPL17-C18orf32, MANF, CAMTA2, LAMA1, CRBN, TIPIN, UBE2B, WEE1, GBA1, TIMM44, EIF1, EIF4E, TMEM43, PIK3R1, MFN1, EIF4G2, BRF2, POLR2G, PRRG4, FGFR3, RASGEF1B, PEX5L, TRAF3IP3, TMED5, AKAP9, STIL, RPP40, SLC18A2, CDKN2AIP, FLRT2, HDHD2, IAH1, NOC2L, CHTOP, NAV2, MAN2C1, YPEL1, TMEM38B, ENKUR, PMFBP1, SMARCC1, APOB, RYK, ELOA, EIF2A, BAMBI, COL3A1, MTO1, ARHGDIA, RRN3, PAXBP1, EP300, GTSE1, ZKSCAN1, UBQLN1, SNX30, UQCRC2, NXPE3, PPM1G, MYO19, OAZ1, MEPCE, ZFR, ASTN2, TLCD1, SMARCD1, GPR63, CBX6, DVL3, STIM2, DCUN1D3, GABRA4, DOCK9, TRPM7, GOLGA5, SUPT4H1, FAM204A, NPR3, PINX1, NLRP9, ESRRG, ACSF2, IFRD1, ADPRH, SLC5A9, SEMA3C, DPPA2, BRDT, ADAR, CENPI, ERBIN, EIF4A3, RPL35, MRPL27, ELP4, RCL1, BNC2, ZRANB2, UCK2, GNPDA2, PSME3IP1, GLIPR1, SSB, ELOVL1, PRELP, ARL4D, ETFA, RAD51AP1, NUP85, ERI2, BBX, FTL, MED14, PELO, ARHGAP42, KBTBD8, DHX16, OTUD6B, SMARCA5, HSP90AB1, DDX18, SHOX2, ZFAND1, RPL21, SLC75A1, RAN, RIF1, SEMA5A, BSDC1, COX8A, HOXA13, MOSMO

Column: 41598_2021_93904_MOESM5_ESM.xlsx-IVF_8-cell_vs_IVF_4-cell-NAME
Caption: Supplementary Table S6
Genes (890): UQCRC1, COPG2, GHR, ANKRD12, DENND1B, SNCA, ASS1, TKT, MTMR4, RBSN, PM20D2, ENTPD5, CRY1, TMEM50B, TP53INP2, DESI1, GRIP1, RNF141, SKIL, ATXN2, NOX4, ZNF770, SESN1, MINDY3, PLA2G4A, CEP55, MGAT4A, WDR48, SOCS7, TMEM128, ZNF236, IGF2R, TNFRSF12A, GJC1, SORL1, CIAO2B, ZNF398, XIRP2, ITGA2, RABL3, NSRP1, CCDC3, ZFYVE16, SMS, GTF2B, ETV5, STX6, MB21D2, ERLIN2, RBM47, C1orf21, CLPB, ZFAND2A, GPN1, ERCC6, HELQ, RAB23, CDK9, ARAP2, PREB, ANO4, TXNDC12, DLD, FKBP6, PTGES, HYOU1, MAP3K20, CREM, KIT, NIPA1, PDIA5, NEK9, C9orf72, WBP1L, NEURL1, STAG3, UBE2B, FBXL5, FUCA1, TPK1, PDHB, CSNK1G3, METTL25, BTRC, SMURF2, H1-3, ZNF570, ATP11C, E2F3, NCAPD3, SPRTN, DMTF1, ORC2, SMAP2, GCN1, TMEM263, FREM2, HIF1A, UBXN2B, ZNF287, TOMM20, BRD2, CCDC171, HMGCS1, STK4, SPAG1, PDIA4, HIVEP1, ODC1, CNNM2, ENSA, TNFSF12, CPSF2, HBEGF, DAD1, ZBTB18, SCN3B, GLS, MASTL, BLTP2, DEPDC1, TNIP1, TTC1, GNB2, CDO1, KPNA7, RPL4, KTN1, BTG4, SELENOI, MYBL1, PPAN, TMED4, PCM1, ASF1B, SMAD5, DDX42, TAF5, EEIG2, ITSN2, IARS2, MRPL50, REL, GXYLT1, HEATR5B, TMED7, TDRD5, MPZL3, DOP1A, PRSS12, RPL15, NVL, TRMT13, UBE2W, SYCN, PDCL3, EHD1, AARS1, DYNLL1, BMP15, SLC71A2, CWC25, ZNF451, MAP3K4, DUSP12, STRN3, YKT6, PAN3, GET3, APH1B, ATP5PO, EGLN3, OXA1L, RNF34, GUF1, REST, CDC5L, SLC17A8, NIN, CRYL1, TCF7, SEC24B, BMP5, ID1, UBR5, CRABP2, G3BP2, GEMIN5, SPIRE1, NOTCH2, WWP1, BNC2, F2RL1, PLIN3, SGTB, ULK2, ASPHD2, FIRRM, INPP1, SERINC5, CYB5B, CHODL, IPPK, ZMYM6, SCO1, AGPAT5, KCNK2, TP53INP1, SNX3, LCTL, IDH3G, MFF, BCL7A, HEXB, EIF3H, EXOC6, PDRG1, GPLD1, WLS, GORAB, DVL2, NFIC, COX4I1, PPP4R4, BET1, TRIML2, NNT, STAM2, SRP72, SNX12, CHMP5, ATP5F1A, ELAVL2, GTF2A1L, SMARCD1, PPP1R14B, PPM1G, IPMK, C6orf89, ME1, PAQR9, THSD4, EFCAB14, PTPRB, PPIG, WDR55, TEK, MYG1, EIF4A2, ZNF462, MAPT, ATP6V1B2, LAMTOR2, TICRR, TTYH2, ZFAND5, RPL37, WDHD1, FRYL, RAB11FIP2, NUDCD2, NCAPH, HLTF, DACH1, EEF1G, MFN1, OLA1, CDC25B, MAP3K3, MFAP3, NDUFS1, LINS1, MPZL2, BMP2K, EXTL2, CLVS2, KCNH7, PPP2R5E, TADA2B, HSPD1, LPIN2, ANKRD42, RARRES1, SEC22B, IFIT5, DPYSL2, MAP3K13, MESD, MYO19, AKTIP, DNAI7, SLC2A12, ATP6V1C1, AKR1B1, CANX, TMEM123, NECAP2, NR6A1, SH3BGRL3, SEC62, PLCB4, EEF1A1, THOC1, PIAS2, RAB3IL1, TMEM43, RPL31, SPAG16, CUL4B, RNF17, CORO1B, DYNLT4, DMD, SUV39H2, PHF12, HSPBP1, SPRED2, COMMD2, TFRC, OSBPL8, MCRIP2, RCBTB1, ATP2A2, RBM12B, MTDH, PCCA, ZFP2, ZCCHC8, MTMR2, HTR2B, IP6K2, LIN7C, CGGBP1, VPS50, TENT4A, COX5A, RRP15, TMEM131L, NPFFR2, AASS, CCT2, RTTN, MLLT3, FEZ2, NDUFAF5, DUSP16, GPCPD1, HCN1, EFTUD2, UBE2H, ZNF648, ZNF300, CCNB2, LASP1, ADGRA3, DYNC2LI1, CD9, KLF7, ABR, BLOC1S5, ABHD13, TTC33, TECTA, SLAIN2, TUBE1, PAIP2, MRS2, SLMAP, POGZ, CST3, RAB29, KCTD4, GOLGA1, SCAF4, MTMR3, MTMR14, FABP5, POLR3B, SAT1, PARD3B, MXD1, FOXN2, RPS27A, TMEM106A, MBIP, RPL39, SLC6A20, ITGAE, POLB, SIN3A, ABCC2, LPGAT1, YPEL1, FIG4, NUDT21, MIX23, KDM2B, NCAPG, ASH2L, ZFP69B, VPS45, RAB5C, ATP1A1, EEF1B2, AP1G1, CHAF1B, MYO6, HSPA9, CLUH, GCLM, TMEM167B, PRICKLE1, SLC5A10, GAR1, RASSF8, TMED8, MLX, HEY2, KDM5A, PIK3C2A, GIMD1, TOB2, TBL1XR1, SLC4A4, FNIP1, CCSER1, UQCC1, NAT10, PPA1, OGN, AKAP8, RAB8B, BAD, ALG8, BSDC1, STK31, MCM3, RNF114, OVOL1, TIGD7, PLEKHF2, ACOT7, CHRNE, POLD3, SECISBP2, H1-8, CCDC15, MRPL47, MTIF2, ACBD5, RACK1, KBTBD8, MYLIP, STPG2, ARID2, EDC3, XPO5, SNRPC, TMCO6, PUS1, PTPRQ, KCNK5, KDM1B, FNDC3B, KIF1B, MMS22L, GPM6B, ACAP2, JAG1, ELK4, MSH4, CEP162, LAMTOR5, MED28, CEPT1, RPL5, MAGEB3, MBD5, JAZF1, RPS4X, TAPT1, AKIRIN1, GJB5, EIF3E, ASH1L, SEMA4B, RASA1, TRMT61B, ACTL6A, PAPLN, FAM117B, GPR107, RPL7, CEP192, ZNHIT3, LRRIQ3, UBTD2, SPCS1, CHP1, APPL2, BCAP29, C9orf85, SRP54, GTPBP10, TMEM164, RAB22A, HAUS6, SLC26A4, RTCB, FAM185A, ZMAT3, ELOVL2, MRPL27, DNAH11, TMPRSS15, CCDC150, PPP1R21, ARHGAP29, SLC25A3, UQCRQ, RIC1, ZNF106, SDAD1, PLIN2, NAA50, FOXR1, PKN2, SNRNP200, PTAR1, EPS15, CDCA7, WEE2, KLHL41, CEP135, CIRSR, SKIC2, BAG6, FASTKD2, PTPN13, OPA1, FBXL20, TOMM7, ZHX1, COL14A1, EXOSC5, NAA16, ZNF48, SCAP, NSD1, MCFD2, TXNDC16, AVL9, HHIP, PRDX4, TRAPPC11, ACADVL, SMG7, ALKBH8, MCMBP, CD36, NDUFA13, PRICKLE2, RABEP1, UBXN2A, DCAF13, BARD1, TIPIN, KMT2A, KDELR3, BNC1, PATJ, TLK1, PES1, SMC1B, SNAP91, ADSS2, ANAPC15, FARSA, RPS5, UFL1, UBN2, NRXN1, CHL1, BPNT2, FBXO21, SYNJ2BP, RNF2, B3GNT4, SPATS2, ZNF436, SLC35F6, SAE1, CCDC59, COX16, MMD, R3HDM1, SPAST, ATG3, FOXK2, INTS10, BRAT1, DSC2, C3orf38, ARK2N, SPTLC2, RASSF4, IAH1, OTX2, MCM10, SORD, TNRC6B, KIF7, CCSER2, SPTBN1, GTF3C3, SMG1, MPHOSPH9, SLC35H1, ZBTB1, DHX30, PHC3, LONRF1, OSBPL11, BCL10, RFC4, ATP5F1C, CUTA, LYST, FLNB, TMED10, MBNL1, PLK4, PSMA3, RPF2, APLF, MAML1, HECTD4, RPS25, SCAF8, OAF, SEC61A1, PELO, AIDA, SLC41A2, GATAD2A, YWHAZ, SLF1, TBC1D8, UPF3A, SLC38A9, ALX1, STRBP, UFSP2, GTF3C2, ACLY, SLC16A1, PCOLCE, UMPS, TRAPPC6B, PLA2G10, TTC9C, NDUFA8, ECPAS, ZNF408, PTPN21, MIER3, USP14, GABRB2, OSBPL9, DAAM1, KMT5A, RDH10, MAPKAP1, CENPU, NDC1, ATG101, RPS23, LSM5, GPC3, KLHL32, NUP58, CDKL5, TRPC4, BBS2, CNEP1R1, DHRS3, CASR, COG2, U2AF2, PSEN1, PHF1, HSPA14, DNAJC27, IQCB1, CCDC85A, EPS15L1, ELL, ACTR6, SMC6, ABCE1, AP1S2, NSG1, SLC30A4, ASPM, WDFY3, PAF1, AK4, JPH1, TYK2, LCA5, CIB1, EYA1, SNRPA, DAPK3, PKNOX1, ZSCAN26, KIAA0408, TAOK3, LPAR1, TMEM138, SYCP3, PDS5B, CDK13, ZNF569, KCTD9, PADI6, EXOC6B, THOC5, GRPEL2, MSX2, ZNF322, SYT14, TRIM77, VPS8, ATG4A, FOLR1, TALDO1, PRMT9, PITHD1, SPDYA, PRIMPOL, EIF4B, UBALD2, CASP6, GRAMD2B, PRDM5, MTPAP, ATP10D, NEDD4L, EPB41, ZRANB1, BBOX1, STAT5A, ZC2HC1A, RPN2, FAM151B, SASS6, FANCD2, PTTG1IP, PNPO, HNF1B, DCP1A, CHAF1A, CNOT3, ZWILCH, NAP1L1, EMC7, SPARC, CPEB3, DGKB, F3, RRM2B, WDR82, CASD1, EDRF1, COPS8, CENPE, POLDIP2, TTLL5, ALKBH5, TCP11L2, GRAMD1B, BRAF, TMEM209, CDCA7L, GALNS, CEP83, NID2, RABGEF1, SIRT1, TFB1M, ADPGK, KLF3, TSTD2, ERCC4, WDR41, ZMYND11, SKA3, KLHL29, ELP6, SNX16, DNAJC24, VPS4B, IL13RA1, LDB2, ARFIP1, SCAMP4, DNMT3B, NCEH1, CNOT10, RRP12, RALGPS2, BTBD3, ARMC1, TNN, PPP2CB, MCF2L2, GPX3, AKAP1, USO1, TSPAN3, BZW1, PLAAT3, PLOD2, CDCP1, CCDC50, FAM76A, SGO2, DCUN1D3, MEX3B, PAIP1, PAX6, ATP5PB, MDN1, DTL, CLINT1, KIF15, COBLL1, SGPP1, MRPS7, EIF2S1, UTP3, LRRN1, LONP2, CRPPA, IREB2, FRMD6, STC2, PIP4K2A, SECISBP2L, NCOA6, FAF2, CBX1, MAP4K5, NADK2, ZCCHC2, ADCY9, CCDC6, DMXL2, PAK1, SOS2, RSRC1, XPO6, LDAF1, TJP1, DIAPH1, VTI1A, CDC25C, FGFR1OP2, RAB27A, SRM, GMNN, ONECUT2, CKAP5, ATP8B1, COP1, PLK1, CTNNB1, ATP13A3, FKBP7, RRAGB, EIPR1, WWC2, CKAP2L, RWDD1, XPNPEP3, UBA3, STAT1, CHD6, CERKL
